Source: Rummagene, which extracts columns of genes from supplementary tables. Genes are given as human symbols even where the study used another organism, and not in the table's order.

Genes (12): GGTA1, TNFRSF12A, IGFBP2, APOE, HSPA4, RERG, MMP1, LIPG, CXCL14, RAMP1, HBB, HSPA1A
Column: srep13074.pdf-0-Unnamed_0

Paper: PMC4536519
